Paper: PMC4539918
Source: Rummagene, which extracts columns of genes from supplementary tables. Genes are given as human symbols even where the study used another organism, and not in the table's order.

Column: 13287_2015_Article_144.nxml--In-vivo_MSC_marker
Caption: further functional tests such as multipotentiality, immunomodulation or secretion of trophic factors [3, 6, 3**1**]  Markers and potential functions of native BM-MSCsCD271MSCA-1/Stro-3/non-specific alkaline phosphataseStro-1CD146Leptin R (CD295)PDGFRα (CD140a)PDGFRβ (CD140b)CD49aCD106CD51CD200CD90
Genes (7): ITGA1 MCAM CD200 VCAM1 NGFR THY1 ITGAV
